Gene lists read by software from the paper's tables and supplementary files (Rummagene). Names were converted to human gene symbols, whatever the organism studied; row order is not kept.

Genes (770): ABCC3 ACAP2 ACP5 ACRBP ACSL1 ACTN1 ACVR1 ACVR1B ADAM10 ADAM19 ADAM9 ADAMDEC1 ADAP2 ADGRE1 ADM ADORA2A AGPAT4 AGTRAP AICDA AIFM2 AKAP19 ALCAM ALDH1A2 AMDHD2 ANKRD12 ANXA5 AP1S2 APLP2 APOBEC3A APOL6 AQP9 ARAP1 ARFGAP3 ARHGAP18 ARHGAP24 ARHGAP6 ARHGEF10L ARL17A ARL8B ARNT2 ARPC5 ARRDC4 ARSB ASAH1 ASAP1 ASPH ATP11A ATP13A3 ATP2B1 ATP6V0D1 ATP6V1A ATP6V1B2 ATP6V1C1 ATP6V1D ATXN1 B2M B4GALT1 B4GALT5 BACH1 BAIAP2L1 BANP BCAR3 BCL11B BCL2A1 BCL6 BEST1 BHLHE40 BHLHE41 BOD1L1 BRI3 BRWD1 BST1 C22orf42 C3 C3AR1 C5AR1 C9orf72 CA13 CA2 CAB39L CALD1 CAMSAP2 CARD16 CASP1 CBL CCDC126 CCDC186 CCDC88A CCL2 CCL20 CCL3L3 CCL5 CCL7 CCNYL1 CCR1 CCR5 CCRL2 CD14 CD163 CD274 CD36 CD44 CD48 CD58 CD63 CD83 CD86 CD93 CDC27 CDC50A CDK14 CDKN1A CDKN2B CEBPB CEMIP2 CERT1 CES1 CFLAR CFP CHM CHST15 CHST2 CHST7 CKAP4 CLCN5 CLEC12A CLEC12B CLEC1B CLEC4A CLEC4D CLEC4E CLEC5A CLEC7A CLIP1 CLN8 CLU CMTM5 COMMD5 COTL1 COXFA4L3 CPD CPEB4 CPM CREM CRTAM CSF2RA CSGALNACT2 CST3 CSTA CSTB CTSA CTSB CTSD CTSH CTSL CTSS CTSZ CXCL1 CXCL16 CXCL2 CXCL3 CXCL5 CXCL8 CYB561A3 CYBB CYP1B1 CYP27A1 CYSTM1 DAB2 DDIT4L DDX17 DDX3X DGAT2 DHRS9 DMXL2 DNAJB9 DNAJC3 DNER DOCK4 DSC2 DSE DUSP1 DUSP2 DUSP3 DUSP4 DUSP5 EAF1 EDN1 EFHD2 EFR3A EGR1 EHBP1L1 EHD1 EHD4 EIF4G1 ELL2 ELOVL7 EMILIN2 EML4 EMP1 EPB41L3 EPS8 ERAP2 ERN1 F13A1 F5 F7 FAM107B FAM110B FAM131A FAM20C FBXO6 FCAR FCER1G FCGR2A FCGR2C FCN1 FFAR2 FGD4 FGR FLNA FLOT1 FLVCR2 FNDC3B FNIP1 FNIP2 FOLR3 FOS FOSB FOSL2 FPR1 FPR2 FRMD3 FSD1L FTH1 FYB1 G0S2 G2E3 G3BP1 GABARAPL1 GADD45B GADD45G GAS2L1 GAS2L3 GASK1B GBP1 GCH1 GCLM GGA1 GIMAP5 GK GLA GLIPR2 GLIS3 GLT1D1 GM2A GMFB GNA13 GNS GPAT3 GPCPD1 GPNMB GPR137B GPR160 GPR183 GPR35 GPR65 GPR84 GPR85 GRB2 GRN GSAP GSDME GSR GSTO1 HAPSTR1 HBA2 HBB HBEGF HBG2 HCAR2 HCK HECTD1 HEG1 HEXB HGD HGS HINT3 HIPK2 HIPK3 HIVEP1 HK3 HLA-DQA1 HLA-F HMOX1 HNMT HOMER3 HPS5 HPSE HRH1 HS1BP3 HSPA1B HTATIP2 ICAM1 ID2 IFI30 IFNGR1 IFNGR2 IGF2R IGSF6 IL10RA IL13RA1 IL1A IL1B IL1R1 IL1R2 IL1RN IL4R IL6R IL6ST IL7R INSIG1 IQGAP1 IRAK2 IRAK3 IRS2 ITGA2B ITGAX ITGB1 ITGB3 ITGB8 ITPRIP ITPRIPL2 JAG1 JAK1 JARID2 JMJD6 JUN KANK1 KCNJ15 KCNJ2 KCTD12 KDM6B KDM7A KIAA0513 KIF13A KIF1B KLF11 KLF4 KLF9 KLHL24 KMO KYNU LACC1 LACTB LGALS3 LGALS8 LGALSL LGMN LHFPL2 LILRA1 LILRA2 LILRA5 LILRA6 LILRB1 LILRB2 LILRB3 LITAF LONRF3 LPAR1 LPGAT1 LPL LRP10 LRP12 LRRC25 LRRK2 LRRN3 LTN1 LY96 LYN MAFB MAFF MAFG MAOA MAP2K1 MAP3K7CL MAP3K8 MAPK13 MAPK6 MARCKS MB21D2 MCEMP1 MCL1 MCOLN2 MDFIC MEGF9 MEI1 MELTF MEP1A MET METRNL MFAP3L MFAP5 MFSD2A MGAM MGAT1 MGST1 MITF MMD MMP14 MMP19 MOB1A MOB3B MPEG1 MPHOSPH6 MRAS MRC1 MROH1 MS4A14 MS4A7 MSC MTF1 MTMR11 MX2 MXD1 MYOF N4BP1 NAB1 NABP1 NAGK NAMPT NBN NCEH1 NCF2 NCR3LG1 NEDD9 NETO2 NFE2L2 NFKBIA NFKBIZ NIBAN1 NID1 NINJ1 NLRC4 NMB NOTCH2 NPC1 NPL NPTN NR4A2 NR4A3 NRAS NRGN NRIP3 NRP1 NRP2 NSMAF NSUN3 NUDT4 NUMB OASL OLIG1 OLIG2 OLR1 OSBPL11 OSCAR OSGIN2 OSM OSTM1 OTOA OTUD1 P2RX4 P2RX7 PAG1 PAPSS2 PCSK5 PCSK6 PDE2A PDE4A PDE4DIP PDE8A PDP1 PDXK PEA15 PELI1 PF4 PFKFB3 PHACTR1 PHLDA2 PI4K2A PID1 PIK3R5 PILRA PIM1 PIM3 PIR PLA2G7 PLAUR PLBD1 PLCL1 PLD1 PLEK PLEKHB2 PLEKHM3 PLEKHO2 PLK3 PLPP3 PLPP5 PLXDC2 PLXNC1 PNPLA1 PNPLA6 PNPLA8 POR PPARD PPBP PPFIBP2 PPIF PPM1M PPP1R15A PRDM1 PRDM2 PRKAG2 PRLR PRR16 PSAP PTAFR PTGER2 PTGS2 PTPN12 PTPRC PTPRE PTPRJ PTX3 QKI RAB11FIP1 RAB20 RAB31 RAB7A RAB8B RAPH1 RASGEF1B RASSF2 RASSF4 RASSF5 RBM47 RC3H1 RDX RESF1 RETN RFC5 RGL1 RGS2 RHOQ RHOU RIN2 RIT1 RNF13 RNF144B RNF213 RRAGD RTN1 S100A12 S100A8 S100A9 S100P S1PR3 SAMHD1 SAMSN1 SASH1 SAT2 SCML1 SDC2 SDC4 SDCBP SEC14L1 SEC22B SEL1L SEMA4A SEMA6B SEPTIN10 SERPINA1 SERPINB2 SERPINB8 SERPINE1 SESTD1 SGK1 SGK3 SGMS2 SGPL1 SGPP2 SGSH SGTB SH3BP2 SH3BP5 SHTN1 SIGLEC9 SIPA1L2 SIRPA SKIL SLAMF7 SLAMF8 SLC11A1 SLC11A2 SLC12A6 SLC12A8 SLC15A3 SLC16A10 SLC16A6 SLC16A7 SLC1A3 SLC25A37 SLC26A11 SLC2A3 SLC2A6 SLC31A1 SLC31A2 SLC35F5 SLC36A1 SLC38A6 SLC39A6 SLC41A2 SLC43A2 SLC44A1 SLC45A4 SLC6A6 SLC7A11 SLC7A7 SLFN5 SMAD7 SMCHD1 SMPDL3A SNN SNTB2 SNX10 SNX16 SNX8 SOAT1 SOCS3 SOD2 SON SOWAHC SPAG9 SPCS3 SPHK1 SPINK1 SPPL2A SPRING1 SPTY2D1 SQOR SQSTM1 SRC SSH1 ST3GAL1 STEAP4 STK17B STK4 STX11 SULF2 SUSD6 SYS1 TAF13 TANK TBC1D12 TBC1D2 TBC1D30 TBC1D9 TCIRG1 TDP2 TDRD9 TET2 TFEC TFPI2 TGFA TGFBI THAP2 THBS1 THEMIS2 THRAP3 TICAM1 TICAM2 TIMP1 TIMP2 TKTL1 TLNRD1 TLR2 TLR4 TLR5 TLR8 TMCC3 TMED5 TMEM120A TMEM127 TMEM138 TMEM176B TMEM255A TMEM33 TMEM40 TMEM45B TNF TNFAIP2 TNFAIP3 TNFAIP6 TNFAIP8 TNFRSF14 TNFRSF1B TNFRSF9 TNFSF14 TNFSF15 TOM1 TP53INP2 TPP1 TRAF1 TREM1 TREML1 TRIB1 TRIM25 TRIM36 TRIO TRMT5 TUBB1 TULP4 TUT7 TWF1 TYMP TYROBP UBE2D1 UBE2W UBXN2B UGCG UPP1 USF3 VAMP4 VCAN VDR VMP1 VNN1 VNN2 VPS37C WBP2 WDFY1 WDFY3 WLS WNT5A WSB1 WSB2 WTAP XK YTHDF3 ZBTB40 ZBTB43 ZC3H11A ZC3H12A ZEB2 ZFAND5 ZFP36 ZFP36L1 ZFYVE16 ZNF185 ZNF24 ZNF267 ZNF438 ZNF641 ZNF655 ZNF697 ZNF703 ZNF800 ZNF804A ZNRF2 ZRSR2
Column: 41598_2023_37981_MOESM2_ESM.xlsx-Supplementary_Table_1-Unnamed_12
Caption: The microarray analysis revealed a total of **1**  Supplementary Table 1

Genes (252): ABCA1 ABCG2 ABLIM1 AKR1C2 AKR1C3 AP1S3 APOC1 ARFGEF2 ARHGAP21 ARL15 ARSD ATF7IP ATP6AP2 ATP6V1C2 ATP6V1E1 ATP6V1F ATP6V1G1 ATP6V1H ATXN7L3B AVP B3GLCT BAG3 BANK1 BCL2L11 BIRC3 BLK BNIP3 BTG3 BTLA BTN2A2 C6orf62 CAMK2D CAMK4 CASP4 CAV1 CBX7 CCL18 CCL22 CCL24 CCL4 CCND1 CCR6 CCR7 CD1C CD22 CD247 CD40 CD55 CDK5RAP2 CHI3L1 CHI3L2 CISH CLEC2D COL1A1 COX7A1 CPA3 CR2 CRIM1 CSF1 CSF2RB CSNK1G1 CXADR CXCL11 CXCR4 CXCR5 CYCS DAPP1 DDR1 DEFA1 DICER1 DIPK1A DLL1 DNAJB5 DNAJC6 DPP10 DTX4 EGF EGR3 ENPP2 ENTR1 EREG ERO1A EWSR1 EZH1 FCER1A FCER2 FCRL1 FCRL2 FCRL3 FCRL4 FCRL5 FCRLA FERMT2 FEZ1 FGF13 FTL FZD2 GBP5 GEM GEN1 GJB2 GNG2 GNG8 GOLIM4 GP1BA GPR18 GPR27 HAS1 HERPUD1 HEY1 HK2 HMGCR HMGCS1 HNRNPLL HRK HSP90B1 HSPA13 ID3 IDI1 IDO1 IKZF3 IL21R IL33R IL36G IL36RN IL40 IL7 ILF3 INHBA IRF4 ITGB2 ITK IVNS1ABP KBTBD8 KLHL14 KLHL18 KLHL6 KLRB1 LAMB3 LAMP3 LAT LDLR LEPROT LIAT1 LIMK2 LRRC32 LTBP1 LTF LY9 MACROD2 MAMLD1 MCTP1 MCTP2 ME1 MED13 MFSD6 MIS18BP1 MMP1 MS4A1 MSANTD3 MSMO1 MTG2 MXRA7 NBPF14 NCOR2 NEDD4L NELL2 NEU4 NKX3-1 NLRP2 NPC2 NR3C1 NUAK2 NUDT7 P2RX5 P2RY10 PCDH9 PHLDA1 PI3 PIK3R3 PLOD2 PMP22 PRSS2 PTPRK RAB12 RAB30 RASGRP1 REL RHAG RMDN1 RNF130 RNF145 RNMT RPL23 RUBCNL SEC61B SFMBT2 SH3BGRL2 SLAMF1 SLC17A5 SLC18B1 SLC39A8 SLCO5A1 SNX7 SNX9 SP140 SQLE ST14 STARD4 STARD5 STAT3 STAT4 STON2 STX12 SYNE2 TAF10 TBC1D8 TC2N TCL1A TENT2 TENT5C TFDP1 TGS1 THBD TLE1 TLR10 TMEM170B TMEM176A TNFRSF13C TNIP3 TRAF4 TSLIG3A TUBAL3 TXNRD1 UBE2H UPB1 UQCRC2 UTS2 VAV2 VCAM1 VEGFC VOPP1 XCL1 YPEL1 ZBTB20 ZC3H12C ZDHHC2 ZFYVE28 ZNF143 ZNF165 ZNF365 ZNF506
Column: 41598_2023_37981_MOESM2_ESM.xlsx-Supplementary_Table_1-Unnamed_15
Caption: The microarray analysis revealed a total of **1**  Supplementary Table 1

Genes (763): ABHD5 ABI2 ABL2 ABO ABR ACBD5 ACER3 ACOD1 ACOT9 ACOX1 ACP3 ACSF3 ACSL4 ACSL5 ACTR2 ACTR3 ACVR2A ADA2 ADAM17 ADAP1 ADAT3 ADCY9 ADGRB1 ADGRE2 ADORA2B AFF4 AGAP3 AHNAK AHSP AK4 AKAP13 ALDH3B1 ALG13 ALOX12 ALOX5 AMIGO2 AMPD3 ANKHD1 ANKRD9 ANO6 ANPEP ANXA1 ANXA2 AOAH AP1AR AP5B1 APH1B APOBR APPBP2 ARAP3 ARB2A ARF3 ARF6 ARFIP1 ARHGAP26 ARHGAP31 ARHGEF11 ARL4A ARMH3 ASCL2 ASGR2 ATF3 ATF5 ATF6 ATG7 ATOSB ATP11B ATP6V0B ATP6V0E1 ATP6V1E2 ATRIP AVL9 AZI2 AZIN1 B3GALT4 B3GNT5 BAMBI BBIP1 BCAT1 BEX1 BICD2 BID BLTP3B BMAL1 BMPR2 BORCS8 BPI BPNT2 BRWD3 BTBD19 BTBD7 BTG1 C19orf33 C1orf122 C6orf89 CAB39 CACNA2D4 CALM1 CAMK1 CAMK2G CAMKK2 CAP1 CAPG CAPN15 CAPN2 CAPZA2 CASP5 CAST CATSPER2 CCDC93 CCL8 CCSER2 CD101 CD164 CD1D CD226 CD300C CD80 CD9 CDA CDC42 CDC42BPB CDC42EP2 CDC42EP3 CDC42SE1 CDS1 CEBPD CELF1 CFD CFDP1 CGGBP1 CH25H CHCHD2 CHD9 CIMAP1B CLASP2 CLDN23 CLIC4 CLMN CMKLR1 CNIH4 CNNM2 CNTLN COQ10B CORO1C CPAMD8 CPEB2 CPEB3 CPQ CPVL CR1 CR1L CREB5 CREBL2 CRIP1 CRISPLD2 CSNK1A1 CST6 CTBS CTNNB1 CTNS CTTN CUEDC1 CUX1 CXCL6 CXorf38 CYB5R4 CYBA CYP20A1 CYRIA CYRIB CYTH1 CYTIP DCP2 DCPH1 DCUN1D1 DCUN1D3 DDI2 DDIT4 DDX43 DDX60L DEDD2 DEGS1 DENND2D DESI1 DGKH DIAPH2 DIP2A DLGAP4 DNAAF1 DNAH17 DNAJA4 DNAJC5 DNM3 DNTTIP2 DOCK11 DOK2 DOK3 DOT1L DPH3 DPYD DPYSL3 DTX2 DUSP6 EDEM3 EFCAB14 EIF1 EIF4A1 EIF4E EIF4E2 EIF5 EIF5A2 ELL ELMOD2 ELOA EMSY ENG ENTPD4 EP400 EPAS1 EPC1 EPCAM EPOP ERBIN ERC1 ERRFI1 ETF1 ETNK1 ETV3 EVI2A EVI5 EXOC5 EXT1 F8 FAM110A FAM114A1 FAM199X FAM219A FAM50A FBN2 FBP1 FBXW7 FCGR1A FCGR3B FCGRT FCHO2 FEM1B FGD2 FGD6 FGFR1OP2 FKBP15 FKBP1B FLCN FMN1 FMNL2 FN1 FOLR2 FUCA2 FZD1 GAA GAS7 GCLC GCSAML GIGYF2 GLIPR1 GLMP GLUL GMEB1 GMIP GNA12 GNAI3 GNAQ GNB1 GNPDA1 GOLGA2 GOLT1B GP9 GPD2 GPR108 GPR132 GPX3 GRINA GSK3B GTF2A1 GZF1 H3C10 HAMP HAVCR2 HBM HBP1 HELB HEXIM1 HIP1 HLA-DQB1 HLA-E HLX HOOK3 HPS1 HS3ST1 HSDL1 HSPA1A HSPA2 HSPA6 ID1 IDS IER5 IFFO1 IFI6 IFIT1 IFIT2 IFNAR1 IFNAR2 IFNB1 IKBKG IL10 IL10RB IL17RA IL18BP IL4I1 ILRUN INF2 IPMK IQSEC1 IRF2 IRF5 IRF7 IRS1 ITGAM ITGAV ITGB5 JAKMIP2 JAZF1 JDP2 JUNB KBTBD2 KCNA3 KCNE3 KCNK6 KCNMB1 KCTD21 KIDINS220 KIF1C KIF3B KIF5B KLC1 KLF10 KLF2 KLF6 KLHL2 KLHL21 KMT2C KPNA4 KRAS KRT23 LACTB2 LAMP2 LCN2 LCORL LCP2 LEP LFNG LGALS1 LGALS12 LGALS2 LILRB4 LIMS1 LIN7A LIN7C LMTK1 LPAR3 LPP LRG1 LRP1 LRRC23 LY6G6F LYPD3 LYSET LYST M6PR MAF MALT1 MAML2 MAP1LC3B MAP2K3 MAP3K2 MAP3K20 MAP4K4 MAPKAP1 MARCHF1 MARCHF2 MARCO MARK2 MDM2 MEF2A MFAP3 MIDN MILR1 MKKS MKNK1 MOB3C MOSPD2 MR1 MS4A4A MS4A6A MSR1 MTHFR MUCL1 MYCL MYD88 MYL12A MYL4 MYL9 MYLK MYO10 MYO1F NAA50 NAB2 NACC2 NADK NAGA NAP1L1 NBPF20 NBR1 NCF1 NCS1 NDFIP1 NDRG1 NECAP2 NEK6 NEU1 NEURL3 NFAM1 NFAT5 NFIL3 NFYA NIBAN2 NIPBL NLN NLRP3 NOD2 NOL3 NQO1 NRBF2 NRG1 NSD1 NUP50 NUP58 NXPE3 OAS1 OAZ2 OGFRL1 OLFML2B OPLAH OPN3 OR2C3 ORM2 OSBPL8 OSGIN1 PAFAH1B1 PAK2 PANX1 PAPLN PARP8 PAX8 PBX3 PDE5A PDE6D PDGFA PDGFB PDLIM4 PDLIM5 PDLIM7 PEDS1 PF4V1 PGM3 PHACTR2 PIAS4 PICALM PIK3AP1 PITPNA PITPNM1 PKM PLA2G4C PLBD2 PLEC PLEKHF2 PLEKHG3 PLIN2 PLSCR1 PLXNB2 PNP POFUT4 POGK POU2F2 PPARG PPFIA1 PPP1R12A PPP1R15B PPP1R17 PREX1 PRKCA PRKCD PRNP PROCR PROS1 PRRC2C PRRG1 PSEN1 PTBP3 PTGIR PTPN1 PURB PYROXD1 QPCT QSOX1 RAB10 RAB18 RAB21 RAB2A RAB35 RAB39A RAB5A RAB7B RABGAP1L RALGAPB RALGDS RAP2C RAPGEF1 RASSF3 RBMS1 RBP7 RDH10 RECQL REEP5 RENBP RFFL RGCC RHBDF2 RHOB RIGI RIOK3 RLIM RNF14 RNF175 RNF19B RNFT1 RNH1 RP2 RPGR RRAGC RSAD2 RTN2 RWDD2A RXRA S100A10 S100A11 S100A2 S100A4 S100A6 SACK1G SAMD8 SAMD9L SAMTOR SAR1A SAT1 SCAMP1 SCARB2 SCPEP1 SCYL2 SEC24D SEC61A1 SECTM1 SELENOS SELP SENP5 SERPINB9 SERTAD1 SERTAD3 SETD3 SFXN3 SGMS1 SH2B3 SH3PXD2B SHLD1 SIGLEC1 SIGLEC10 SIGLEC15 SIGLEC5 SIGLEC7 SIK1 SIK3 SIPA1L1 SIRAL2 SKI SLAIN2 SLC16A3 SLC22A4 SLC23A2 SLC25A13 SLC25A16 SLC25A24 SLC25A25 SLC25A34 SLC26A2 SLC2A13 SLC30A1 SLC30A7 SLC35E3 SLC35E4 SLC35F6 SLC36A4 SLC38A7 SLC3A2 SLC43A3 SLC49A3 SLC6A8 SLC8A1 SLC8B1 SLCO3A1 SLPI SMCO4 SMIM13 SNX24 SNX27 SORT1 SP100 SPAG7 SPATA2L SPIDR SPNS1 SPOPL SPP1 SPRED1 SPX SRD5A1 SRGAP1 SRGAP2C SRGN SSH2 SSR1 ST3GAL6 STAM2 STARD8 STK40 STX3 STX7 SVIL TACSTD2 TADA2B TAOK1 TAP2 TBC1D20 TBC1D7 TBL1X TBXAS1 TDRD7 TET3 TFE3 TFEB TGFBR1 TGIF1 TGOLN2 TLR1 TLR7 TMBIM1 TMBIM6 TMCC1 TMEM106A TMEM107 TMEM121B TMEM140 TMEM158 TMEM165 TMEM273 TMEM43 TMEM87A TMEM9B TMIGD3 TMOD3 TMT1B TNFRSF10B TNFRSF8 TNFSF8 TNIK TNIP1 TNIP2 TNNI2 TNNT1 TNS1 TOLLIP TPCN2 TPD52L2 TPM3 TPRA1 TPRG1L TPST1 TRAK2 TRIM4 TRIP10 TRPM2 TRPS1 TSHZ3 TSPAN14 TSPO TTLL4 TTYH2 TUBB2A TXNIP TXNL4B UAP1L1 UBE2J1 UBE2Z UBE3C UBL3 UBN1 UBTD1 UBTD2 UEVLD UHMK1 UNC119 UNC93B1 USP15 USP16 USP3 VAMP3 VASH1 VASP VAV1 VCPIP1 VEGFA VENTX VIM VRK2 VRK3 VWA5A WASHC4 WBP1L WDR1 WDR81 WIPF2 WIPI1 WNK1 XAF1 XIAP XRN1 YIPF6 YKT6 YPEL2 YRDC ZCCHC10 ZCCHC14 ZCCHC24 ZFC3H1 ZFR ZFX ZNF668 ZNF710 ZNF746 ZNF81 ZSWIM6 ZSWIM7 ZSWIM8 ZYG11B
Column: 41598_2023_37981_MOESM2_ESM.xlsx-Supplementary_Table_1-Unnamed_18
Caption: The microarray analysis revealed a total of **1**  Supplementary Table 1

Genes (10): CLC ELANE IGLL1 MPO MS4A3 NUMA1 PRG2 PRTN3 SCN3A TMEM156
Column: 41598_2023_Article_37981.pdf-0-Up-regulated

Genes (5): EZH2 GART HDAC1 HSPA8 TOP2A
Column: 41598_2023_Article_37981.pdf-1-Gene_symbol; 41598_2023_Article_37981.pdf-1-HGNC

Genes (73): ANLN ASPM ATAD2 AURKA BIRC5 BUB1 BUB1B CCNA2 CCNB2 CCNE2 CDC20 CDC6 CDCA3 CDCA5 CDKN3 CENPF CENPM CENPN CENPU CEP55 CKAP2 CKS1B CKS2 DEPDC1B DSCC1 EZH2 FANCI FBXO5 FEN1 FOXM1 GINS1 GMNN HELLS HMMR KIF14 KIF15 KIF20B KIF4A KNL1 KNTC1 MCM5 MCM7 MELK NCAPD2 NCAPG2 NDC80 NUF2 NUSAP1 OIP5 ORC1 PCLAF PCNA PLK4 PRC1 PTTG1 RACGAP1 RAD51AP1 RFC3 RFC4 RRM1 SHCBP1 SMC2 SMC4 SPC25 TIMELESS TK1 TOP2A TPX2 TTK UBE2C UBE2T ZWILCH ZWINT
Column: 41598_2023_37981_MOESM4_ESM.xlsx-Supplementary_Table_3-Supplementary_Table_3_Results_of_module_and_topological_analysis
Caption: Cytoscape software program and the result showed that the network has 2550 nodes and 28,**3**  Supplementary Table 3

Genes (78): BARD1 BCCIP CCT3 DKC1 DNTTIP2 EARS2 EIF4A1 EIF5A2 EMG1 ETF1 FANCA FANCE FANCF FANCG FANCL FANCM GEN1 GINS3 GNL1 GNL3 HLTF HNRNPA3 HNRNPD HNRNPDL HNRNPH1 HNRNPU KRI1 LIG3 LSG1 MRPL11 MRPL16 MYBBP1A NAT10 NDC1 NOB1 NOLC1 NOP53 NOP58 NSUN4 PARP1 PARP2 PLEC POLB POLH POLR1A POLR1E POLR1F PPIH PRKDC PRPF19 RBMX RECQL RPL22 RRP15 RRP1B SFPQ SKP2 SLF1 SMC6 SNRPA1 SNRPD1 SNRPE SNRPN SRSF7 SSRP1 TARDBP TCF19 TMPO TOP1MT TP53BP1 TRMT11 TRUB1 UNG USP39 UTP4 VRK1 WDR75 WEE1
Column: 41598_2023_37981_MOESM4_ESM.xlsx-Supplementary_Table_3-Unnamed_2
Caption: Cytoscape software program and the result showed that the network has 2550 nodes and 28,**3**  Supplementary Table 3

Genes (67): CCND2 CCNG1 CCT2 CCT8 CDK6 CTPS2 DDX20 DIS3L DNAJC9 E2F5 EIF5A EXOSC2 EXOSC5 EXOSC7 FBXW7 FKBP15 FUBP1 FUS GART GEMIN2 GEMIN8 GSPT1 HBS1L HEATR1 HSPA8 IPO4 IPO5 KARS1 MUTYH NME1-NME2 NOL11 NTHL1 NUDT21 NUP107 NUP133 NUP205 NUP210 NUP43 NUP50 NUP58 NUP88 NVL PLRG1 RACK1 RIOK2 RPL10A RPL18A RPL31 RPL36 RPS24 RPS29 RTTN SEC61A1 SF3A3 SF3B1 SF3B3 SNRNP200 SNRPA SSB TDP1 TRUB2 TTC27 TXNL4B U2SURP UTP20 WDR36 XRN1
Column: 41598_2023_37981_MOESM4_ESM.xlsx-Supplementary_Table_3-Unnamed_4
Caption: Cytoscape software program and the result showed that the network has 2550 nodes and 28,**3**  Supplementary Table 3

Genes (16): CDK4 CHEK2 CHTF18 DONSON DUT H2AX LMNB1 MCM8 MSH6 NCAPD3 ORC2 POLA2 POLD1 RFC2 RFC5 RPA1
Column: 41598_2023_37981_MOESM4_ESM.xlsx-Supplementary_Table_3-Unnamed_6
Caption: Cytoscape software program and the result showed that the network has 2550 nodes and 28,**3**  Supplementary Table 3

Genes (95): ACACA ACOX1 ACSL5 BCR CD19 CD1D CD9 CEP192 CHD6 CNTRL CPT1A CPT1B CR1 CS CUX1 DCLRE1C DHX58 ELL ELOVL6 ENG EPCAM ERLIN2 ETV6 FARS2 FCGR3B FGFR1OP2 FLCN GCN1 GPD2 GTF2A1 GTF3A H3C12 HAUS6 HIP1R HOXA10 HOXA9 IFI6 IFNAR1 IFNB1 IKBKG IRF2 IRF7 IRS1 ITGAM KDM3A KDM5B LARS1 LDHB MARS2 ME2 MLLT3 MOV10 MYD88 NEDD1 NLRP3 NSD1 NUMA1 PICALM PLIN2 PLSCR1 PPIE PPIL3 PRF1 PROM1 RAB5A RAG1 RIGI RNASEH2B SARS2 SCD SELP SETD2 SLC25A4 SMARCC1 SMYD3 SNRNP25 SNRPD2 SNX5 SORT1 SP100 SUV39H2 TGOLN2 TLR7 TPD52 TRIM24 TRRAP VAMP8 VIM WDR59 XAF1 YEATS4 YIPF6 ZEB1 ZMYM2 ZRANB2
Column: 41598_2023_37981_MOESM4_ESM.xlsx-Supplementary_Table_3-Unnamed_8
Caption: Cytoscape software program and the result showed that the network has 2550 nodes and 28,**3**  Supplementary Table 3

Genes (55): ACLY CBX5 CD24 CELF1 DENR EIF2D EIF5 ELOA FBP1 FIP1L1 GOT2 GPI HDAC1 HLA-E HMGB1 HNRNPA1 HSPA1A IFIT1 IFIT2 IFITM1 IFNAR2 IL10 KAT6A LDHA ME3 MRPL35 MRPL39 MRPL42 MRPL45 MRPS25 MRPS26 MRPS27 NIPBL NOD2 NUCLEOLIN OAS1 PFKM PFKP PGM1 PHB1 PTCD3 RPS15A RSAD2 SAMD9L SELL SET SIGLEC1 SLC16A3 SMARCA2 SMARCA4 SPN SUPT16H TFRC TLR1 WDR33
Column: 41598_2023_37981_MOESM4_ESM.xlsx-Supplementary_Table_3-Unnamed_10
Caption: Cytoscape software program and the result showed that the network has 2550 nodes and 28,**3**  Supplementary Table 3

Genes (11): CHAF1A CHAF1B CLSPN FANCD2 LIG1 PARPBP POLA1 POLE POLQ RNASEH2A STIL
Column: 41598_2023_37981_MOESM4_ESM.xlsx-Supplementary_Table_3-Unnamed_12
Caption: Cytoscape software program and the result showed that the network has 2550 nodes and 28,**3**  Supplementary Table 3

Genes (11): CAPZA2 CEP41 CPLANE1 CSPP1 DCTN5 NPHP3 PAFAH1B1 TCTN3 TMEM231 TMEM237 WDR19
Column: 41598_2023_37981_MOESM4_ESM.xlsx-Supplementary_Table_3-Unnamed_14
Caption: Cytoscape software program and the result showed that the network has 2550 nodes and 28,**3**  Supplementary Table 3

Genes (11): APEX1 ASF1A BRIP1 CKAP5 PAICS POLD2 POLE3 RAD18 RFC1 RPA3 WRN
Column: 41598_2023_37981_MOESM4_ESM.xlsx-Supplementary_Table_3-Unnamed_16
Caption: Cytoscape software program and the result showed that the network has 2550 nodes and 28,**3**  Supplementary Table 3

Genes (10): ALDH18A1 CDC42 CTNNB1 EPRS1 FN1 GART HDAC1 HPGDS HSPA8 KRAS
Column: 41598_2023_37981_MOESM4_ESM.xlsx-Supplementary_Table_3-Unnamed_19
Caption: Cytoscape software program and the result showed that the network has 2550 nodes and 28,**3**  Supplementary Table 3

Genes (10): CCNA2 CDC42 CTNNB1 EZH2 HDAC1 HSPA8 KRAS NPM1 RACK1 TOP2A
Column: 41598_2023_37981_MOESM4_ESM.xlsx-Supplementary_Table_3-Unnamed_21
Caption: Cytoscape software program and the result showed that the network has 2550 nodes and 28,**3**  Supplementary Table 3

Genes (10): CCNA2 CDC42 CTNNB1 EZH2 HDAC1 HSPA8 MCM7 PCNA RFC4 TOP2A
Column: 41598_2023_37981_MOESM4_ESM.xlsx-Supplementary_Table_3-Unnamed_23
Caption: Cytoscape software program and the result showed that the network has 2550 nodes and 28,**3**  Supplementary Table 3

Genes (10): ALDH18A1 CDC42 CTNNB1 EPRS1 EZH2 GART HDAC1 HSPA8 KRAS NPM1
Column: 41598_2023_37981_MOESM4_ESM.xlsx-Supplementary_Table_3-Unnamed_25
Caption: Cytoscape software program and the result showed that the network has 2550 nodes and 28,**3**  Supplementary Table 3

Genes (10): ALDH18A1 CDC42 CTNNB1 FUS GART GNAQ GSK3B HDAC1 NUCLEOLIN PPARG
Column: 41598_2023_37981_MOESM4_ESM.xlsx-Supplementary_Table_3-Unnamed_27
Caption: Cytoscape software program and the result showed that the network has 2550 nodes and 28,**3**  Supplementary Table 3

Paper: PMC10319889 (part 2 of 2)
